Source: Rummagene, which extracts columns of genes from supplementary tables. Genes are given as human symbols even where the study used another organism, and not in the table's order.

Genes (111): CDC26 CCDC18 JCHAIN FCGR3A PGAM4 ATP5MC3 CNTLN TMSB4X BCL2A1 KIF20B LSM6 NDUFA1 POMP PNN SH3BGRL2 YBX3 RPS12 CAPZA2 MIMS2 LDAF1 IFI6 RAB5IF KLC3 COX7C ERICH1 RPLP1 ODAD4 ATP6V0C BAK1 UBC TRIM58 CBX3 CDC42BPA NEMF ATP6V0E1 DBI SSR3 TESC RPL41 LARP1B BST2 NFIX LGALS1 RPS13 BBOF1 S100A9 RPL27 S100A8 MAN1A2 UPF3B COMMD6 IFITM1 RPS23 HLA-DRB5 FKBP1C CLC RPL13A RPL31 AIF1 RPL7 RPS3A SEC61B IFI27L2 SEC61G SPTB DYNC2I1 RPL10 CACNG8 PGK1 FLACC1 RPL34 DPM2 SDHD RPS10 PDIA3 MMADHC HINT1 RPS18 UBAP2 TOMM7 RPS27 NEXN TOMM22 CNIH4 MYL12B IL2RG HEMGN RPS20 ANKDD1A MKI67 GOLGA4 MDH1 S100A4 TAF15 LYZ HLA-G NBPF26 ENSA HMGN2 CENPE SELENOF TMEM160 IFNGR1 CD52 PRDX1 C9orf78 RPL30 BNIP3L APOBR GCC2 EPB42
Column: 41598_2023_28218_MOESM3_ESM.xlsx-Supplementary_table_2-D0
Caption: (and therefore increased abundance in bioinformatic-depleted samples) were those encoding ribosomal proteins (Supplementary Table **2**)  Supplementary Information 3

Genes (111): HINT1 ERH STARD7 MDH1 SIT1 CCNG1 PPIB RPL13A RPL34 SDHD POLR3GL COX5B RPS21 RPS27 SSR3 ATP5F1C SEC61G RAB5IF POMP TOMM22 UBC RPS13 SRP9 RPS20 PRDX1 ENSA SH3BGRL2 PSME1 IFI6 RPS18 SFT2D2 HOPX HLA-G PGAM4 JCHAIN IFI27L2 SUMO2 CNIH4 HLA-DRB5 UQCRB S100A12 PLAC8 FCGR3A SELENOF LDAF1 SMU1 PGK1 RPL27 ITGB3 RPS3A SEC61B TMSB4X RPS4X TMEM160 RPS24 LSM6 PPIA CLIC1 GABARAPL2 CLEC4E S100A9 AIF1 LGALS1 RPL7A RPL30 MYL12A DBI RPLP1 IFNGR1 UBE2D2 CDC26 NOP10 ATP6V0E1 RPL41 CLC S100A8 FKBP1C IL2RG HMGN2 COP1 ATP5MC3 CNIH1 RPLP0 CAPZA2 CD52 SDHC CBX3 COX7C PSME2 BAK1 RPL10 CALR NDUFA1 RPL7 BCL2A1 SMNDC1 BST2 PDIA3 RPS12 S100A4 COMMD6 TOMM7 PAXX MYL12B RPS23 IFITM1 LYZ VAMP8 MMADHC RPL31 MRPL51
Column: 41598_2023_28218_MOESM3_ESM.xlsx-Supplementary_table_2-D0_down
Caption: (and therefore increased abundance in bioinformatic-depleted samples) were those encoding ribosomal proteins (Supplementary Table **2**)  Supplementary Information 3

Genes (132): ZSWIM9 APOBR AKAP9 NBPF14 MAF1 ATRX RAB3IL1 PRRC2C ESF1 KANK2 ZC3H6 CEP290 ERICH1 TUBB2B NEXN EIF5B GFI1B DYNC2I1 NBPF26 RPL21 USP47 KDM6B ANKDD1A ATP6V0C SOX6 SYNE2 RPS10 NEMF TRIM58 BPTF HEMGN GCC2 MKI67 ITSN1 MIMS2 NBPF20 DPM2 RANBP6 OSBP2 KLC3 PHAX GKAP1 PLEK2 GOLGA2 SLC4A1 NUMA1 RAD23A NCOR1 NBPF8 CDC42BPA RRBP1 PLEC CACNG8 FLACC1 MAN1A2 PCNT DNAJC2 TRIM56 CEP295 CCDC175 HNRNPH3 NEK1 OBSCN SLF1 CCDC18 TLCD1 ANKRD12 RIPOR3 CHAF1A GOLGA4 BAG1 ASCC2 ZNF37A BOD1L1 TMOD1 GLRX5 EPB42 ADARB1 ZC3H13 EMC3 SPTB HNRNPA2B1 MUC6 BBOF1 GOLGB1 CLDND2 ANK1 H4C3 SEC62 EHBP1L1 FRMD4A TMPRSS9 CHD2 MNS1 TESC C9orf78 ZNF580 WAPL YBX3 TUBB2A KIF20B CETP GSPT1 GYPB RGS10 TOP2A PF4V1 ODAD4 UBALD1 LARP1B FUS TRIP11 TSLIG3A MXI1 STRN BNIP3L UPF3B CSPP1 UBAP2 POLR3G SMC4 CNTLN PNN TAF15 PSMF1 FXR1 CENPE RSF1 NFIX SNCA GUK1 MYO5B
Column: 41598_2023_28218_MOESM3_ESM.xlsx-Supplementary_table_2-D0_up; 41598_2023_28218_MOESM3_ESM.xlsx-Supplementary_table_2-M6_up
Caption: (and therefore increased abundance in bioinformatic-depleted samples) were those encoding ribosomal proteins (Supplementary Table **2**)  Supplementary Information 3

Genes (111): ATP5MC3 DYNC2I1 UPF3B PDIA3 ALKBH5 CD79A VASP TMSB4X FLACC1 DBI RAB5IF UBC SSR3 TAGLN2 FUT7 CSPP1 TOMM22 BAK1 MARCKS RPL13A IL2RG APOBR LARP1B ANKDD1A HLA-DQB2 BNIP3L NBPF26 EIF5B MUC6 DPYSL2 PCBP1 GOLGA4 MYL12B CCDC85B NEMF ENSA RPS10 RPL34 ATRX S100A9 RPL3 LYZ ERICH1 AIF1 SLF1 FOXK1 FKBP1C S100A8 CACNG8 RPL18 ITGB3 PPIB PSME1 RPS3A SEC62 RPS27 TESC CNTLN GCC2 CCDC18 RPL27 RPL21 SLC35F6 HEMGN RPS23 STRADB MAN1A2 APH1A SELENOF IFI6 PGAM4 S100A4 RPLP1 NEXN KIF20B SIT1 SDHD PGK1 TAF15 RPLP0 UBAP2 UBB POLR3G SH3BGRL2 TRIM58 CLIC1 PAXX RPL10 CD52 C9orf78 FCGR3A CENPE HLA-DRB5 CCND2 HMGN2 RPS12 SFT2D2 RPL30 MIMS2 RPL31 LGALS1 IFITM1 CALR YBX3 IKZF3 CCNG1 TMEM160 BBOF1 RPS20 RPS18 BST2
Column: 41598_2023_28218_MOESM3_ESM.xlsx-Supplementary_table_2-M6
Caption: (and therefore increased abundance in bioinformatic-depleted samples) were those encoding ribosomal proteins (Supplementary Table **2**)  Supplementary Information 3

Genes (109): HLA-DQB2 ERF ADIPOR1 PAXX PTPA MTPN RPL34 RPL3 PSME1 SLC35F6 PCBP1 IKZF3 RPL27 RAB5C SIT1 BAK1 TMSB4X RAB3D ARF3 FUT7 TOMM22 S100A9 HLA-DRB5 FCGR3A RPLP1 S100A4 RPL31 RPS3A HSPA8 PGAM4 CLIC1 MARCKS HMGN2 ITGB3 CD79A FOXK1 LGALS1 MPIG6B ERP29 CDC42SE1 ALKBH5 SIGLEC14 CD52 UBB POU2AF1 BAX S100A8 SSR3 BST2 RPLP0 CCT4 CCDC85B RPL13A EIF5AL1 CCNI LDAF1 CCNG1 CALR ATP6V1B2 RPL7A VASP PPP3R1 RAB5IF MYL12B RPL10 RPS23 ENSA RPL7 SNRNP40 AIF1 RPS20 SMU1 SH3BGRL2 ATP6V0E1 SDHD RPL18 PGK1 PTPRJ IFI6 SFT2D2 UBC PSMB8 FKBP1C RPS27 STRADB RPL18A TMEM160 CCND2 GZMM RPS14 RPS12 APH1A TAGLN2 HINT1 RPL30 ATP5MC3 PPIB IL2RG ERH PDIA3 UBE2S IFNGR1 PFDN6 DPYSL2 DBI SELENOF IFITM1 LYZ RPS18
Column: 41598_2023_28218_MOESM3_ESM.xlsx-Supplementary_table_2-M6_down
Caption: (and therefore increased abundance in bioinformatic-depleted samples) were those encoding ribosomal proteins (Supplementary Table **2**)  Supplementary Information 3

Paper: PMC9892020
